Paper: PMC1421383
Source: Rummagene, which extracts columns of genes from supplementary tables. Genes are given as human symbols even where the study used another organism, and not in the table's order.

Column: 1471-2350-7-11.nxml--Gene_group_symbol
Caption: The six most constantly expressed genes are shown in the Table **4**  The six most constantly expressed genes detected by cDNA microarrayG1P3POU3F1MX2LAPTM5HBA2HBB
Genes (37): RPSA, HPRT1, RPS5, RPL27A, ITGAL, RPL30, AMH, GAPDH, HBB, IFI6, LAPTM5, ECH1, MX2, CD4, NKX2-5, VBP1, HBA2, PHOX2A, RPL9, HBA1, GPR6, PPBP, RPS29, CLEC11A, ARSA, RPL38, RPS9, NKG7, POU3F1, RPS20, LY6E, RPS12, ACTB, STK3, BNIP3L, RPL39, RPL3

Column: 1471-2350-7-11.nxml--Gene_symbol
Caption: The six most constantly expressed genes are shown in the Table **4**  The six most constantly expressed genes detected by cDNA microarrayG1P3POU3F1MX2LAPTM5HBA2HBB
Genes (6): HBB, LAPTM5, IFI6, MX2, POU3F1, HBA2
